Paper: PMC10187888
Gene lists read by software from the paper's tables and supplementary files (Rummagene). Names were converted to human gene symbols, whatever the organism studied; row order is not kept.

Column: Table2.XLSX-Table_S2-Table_S2_The_list_of_233_differentially_expressed_SGs-related_genes_DESGGs_FDR_0_05_log2_fold_change_FC_1_between_tumor_and_normal_tissues_from_TCGA_database
Caption: Click here for additional data file
Genes (232): ABCA12, ABCC8, ACE, ADAMTSL1, ADCY5, ADCYAP1R1, ADIPOQ, ADRB2, AGO2, AGRN, AGT, AGTR1, ATP1A2, ATP8A1, BCHE, BCL2, BCL2L1, BDNF, BMP2, BMP6, BRCA1, BRCA2, CACNA1A, CALCA, CAMP, CASP7, CAV1, CBFB, CCDC88B, CCL5, CD207, CD36, CD40LG, CDK1, CDK2, CDK5, CDKN1A, CDKN2A, CDKN3, CEBPB, CEBPE, CHAT, CHEK2, CHGA, CHGB, CLDN5, CLSPN, CLU, CMA1, CNR1, COL1A1, COL4A1, COMT, CP, CPEB1, CPT2, CR1, CRYAB, CSF2, CTLA4, CTSG, CXCL1, CXCL8, CYP2E1, DES, DRD2, E2F1, EDNRA, EIF4EBP1, ELANE, EPAS1, EPO, F2, F2R, F5, FAS, FGF2, FLI1, FLNC, FLT3, FSCN1, GAL, GALK1, GAP43, GAST, GDF15, GFI1B, GH1, GLA, GP1BA, GRB7, GRP, GSTP1, GZMA, GZMB, HMOX1, HSP90AB1, HSPA6, HSPB8, HSPD1, HSPH1, IFNG, IGF1, IGF2BP1, IGF2BP3, IL10, IL1A, IL1B, IL2, ITGAL, ITGB3, ITPR1, KCNE2, KCNJ11, KCNJ5, KIF1A, KIT, KITLG, KRT1, KRT16, LCN2, LDB3, LEP, LIMA1, LRRK2, LTF, MAOA, MAOB, MAP2, MAPK10, MAPT, MASTL, MB, MIF, MMP1, MMP3, MMP9, MMRN1, MYC, MYH11, MYLK, MYOC, MYOT, NDRG1, NGF, NOD2, NOS1, NOS3, NOTCH3, NPM1, NPY, NR3C1, NR3C2, NRG1, OLR1, OXT, OXTR, PABPC1, PALLD, PCNA, PCSK2, PDE5A, PENK, PF4, PIK3CG, PINK1, PKM, PLAU, PLCG1, PLCG2, PPARGC1A, PPBP, PRDX4, PRDX6, PRKAA2, PRKCB, PRKDC, PRKG1, PRKN, PRL, PTGS1, PTK2B, RAB27A, RELN, REN, RNASEL, RUNX1, S100B, SCARB1, SCG2, SCG3, SERPINE1, SGK1, SHH, SLC18A2, SLC18A3, SLC2A1, SLC30A8, SLC6A3, SLC8A1, SMPD1, SNAP25, SNCA, SORBS1, SPAG5, SPARC, SPP1, SRPK1, SST, SYNPO2, SYP, TERT, TH, TIMP1, TNFRSF10B, TOP2A, TPM1, TREM2, TRIB3, TRPM2, TRPV3, TXNIP, UCN, UCN2, UGT1A1, VAMP2, VEGFA, VIP, WFS1, XDH, YTHDF1, ZC3H12A

Column: Table5.XLSX-Table_S5-Table_S5_The_regression_coefficients_of_each_gene_s_expression_value
Caption: Click here for additional data file
Genes (5): CDKN2A, CPT2, GAP43, ID1, NRG1
